Paper: PMC6181909
Source: Rummagene, which extracts columns of genes from supplementary tables. Genes are given as human symbols even where the study used another organism, and not in the table's order.

Column: 41598_2018_Article_33345.nxml--Item
Caption: Intestinal total RNA was extracted using RNAiso Plus (TaKaRa, 9**10**)  Primer sequences used for real-time PCRTLR4MD2CD14LBPMyD88IRAK1TRAF6RP105SOCS1TollipSIGIRRNOD1NOD2RIPK2NF-κBERBB2IPACAP1GAPDH
Genes (5): CD180, ACAP1, SOCS1, SIGIRR, ERBIN

Column: 41598_2018_Article_33345.nxml--Gene
Caption: Intestinal total RNA was extracted using RNAiso Plus (TaKaRa, 9**10**)  Primer sequences used for real-time PCRTLR4MD2CD14LBPMyD88IRAK1TRAF6RP105SOCS1TollipSIGIRRNOD1NOD2RIPK2NF-κBERBB2IPACAP1GAPDH
Genes (15): IRAK1, NOD2, GAPDH, LBP, CD14, TRAF6, ACAP1, CD180, LY96, NOD1, SOCS1, SIGIRR, TLR4, RIPK2, ERBIN
